Source: Rummagene, which extracts columns of genes from supplementary tables. Genes are given as human symbols even where the study used another organism, and not in the table's order.

Genes (10): ADGRE5 CD22 CD70 CD99 FN1 ITGB2 MIF NAMPT PECAM1 PTPRC
Column: ccr-24-3679_supplementary_data_s1_suppds1.xlsx-Fig_4E-Pathway

Genes (25): ADGRE5 APP CALCR CD22 CD80 CD99 CRYGC F11R FN1 IL1A IL6 ITGB2 MIF MPZ NAMPT PECAM1 PROS1 PTPRC PTPRM SELPLG SEMA3F SPP1 TNF TNFRSF9 VEGFA
Column: ccr-24-3679_supplementary_data_s1_suppds1.xlsx-Fig_5B-Pathway

Genes (148): ADGRE5 ADM ALCAM ANGPT1 ANGPT2 ANGPTL1 ANGPTL2 ANXA1 APP AREG BMP4 C3 CADM1 CCL14 CCL2 CCL3 CCL3L3 CCL5 CD226 CD34 CD46 CD6 CD69 CD86 CD96 CD99 CDH1 CDH5 CLEC2B CLEC2D COL1A1 COL1A2 COL4A1 COL4A2 COL4A5 COL6A1 COL6A2 COL6A3 COMP CXCL1 CXCL12 CXCL13 CXCL16 CXCL2 CXCL3 CXCL8 DSC2 DSG1 DSG2 EFNA1 EFNA5 EFNB1 EFNB2 ESAM F11R FGF2 FGF7 FN1 GAS6 GZMA HBEGF HLA-A HLA-B HLA-C HLA-DMA HLA-DMB HLA-DPA1 HLA-DPB1 HLA-DQA1 HLA-DQA2 HLA-DQB1 HLA-DRA HLA-DRB1 HLA-DRB5 HLA-E HLA-F HSPG2 ICAM1 ICAM2 IFNG IGF1 IL1B ITGB2 JAG1 JAM2 JAM3 LAMA2 LAMA3 LAMA4 LAMA5 LAMB1 LAMB2 LAMB3 LAMC1 LAMC2 LGALS9 MDK MIF MPZL1 NAMPT NCAM1 NECTIN1 NECTIN2 NECTIN3 NEGR1 OSM PDGFA PDGFB PDGFC PDGFD PECAM1 POSTN PROS1 PTN PTPRC PTPRM PVR SELE SELPLG SEMA3A SEMA3C SEMA3F SEMA4A SEMA4D SEMA6A SEMA6B SPP1 TGFA TGFB1 TGFB2 THBS1 THBS2 THY1 TIGIT TNC TNF TNFSF10 TNFSF12 TNFSF13B TNFSF9 TNXB VEGFA VEGFB VEGFC VWF WNT2B WNT5A WNT7B
Column: ccr-24-3679_supplementary_data_s1_suppds1.xlsx-Supplementary_Fig_S2G-ligand

Genes (104): ACKR1 ACKR3 ALCAM AXL C3AR1 CADM1 CALCRL CCR1 CD226 CD28 CD36 CD4 CD44 CD47 CD55 CD6 CD74 CD8A CD96 CD99 CDH1 CDH5 CTLA4 CXCR4 CXCR6 DAG1 DSC3 DSG1 DSG2 EGFR EPHA2 EPHA4 EPHB4 ESAM F11R F2R FGFR1 FGFR2 FGFR3 FLT1 FPR1 FPR2 FZD1 FZD4 FZD6 GLG1 HAVCR2 ICAM1 ICAM2 IGF1R IL1R2 INSR ITGAL JAG1 JAM2 JAM3 KDR KLRB1 KLRC1 KLRC2 KLRK1 LRP1 MCAM MPZL1 MRC1 NCAM1 NECTIN1 NECTIN2 NECTIN3 NEGR1 NOTCH1 NOTCH2 NOTCH3 NOTCH4 NUCLEOLIN PARD3 PDGFRA PDGFRB PECAM1 PILRA PLXNA2 PLXNB2 PLXND1 PTPRC PTPRM PTPRZ1 PVR SDC1 SDC2 SDC4 SELE SELP SPN TEK TIGIT TLR4 TNFRSF10A TNFRSF12A TNFRSF13C TNFRSF17 TNFRSF1A TNFRSF1B TNFRSF9 VCAM1
Column: ccr-24-3679_supplementary_data_s1_suppds1.xlsx-Supplementary_Fig_S2G-receptor

Genes (47): ADGRE5 ALCAM APP CALCR CD226 CD34 CD46 CD6 CD86 CD96 CD99 CDH1 CDH5 CHDH CRYGC EGF ESAM F11R FN1 IGF1 IL1A ITGB2 MIF MPZ NAMPT NCAM1 OSM PECAM1 PROS1 PTN PTPRC PTPRM PVR SELE SELPLG SEMA3F SPP1 THBS1 THY1 TIGIT TNF TNFRSF9 TNFSF10 TNFSF12 TNFSF13B VEGFA VWF
Column: ccr-24-3679_supplementary_data_s1_suppds1.xlsx-Supplementary_Fig_S2G-pathway_name

Genes (112): ADGRE5 ADM AGRN ANGPTL4 APP AREG BMP2 BMP7 BTC C3 CADM1 CD46 CD96 CD99 CDH1 CDH4 CEACAM1 CNTN1 COL1A1 COL1A2 COL4A1 COL4A2 COL4A5 COL4A6 COL6A1 COL6A2 COL6A3 DLL1 DSC2 DSG1 DSG2 EDN1 EFNA1 EFNA3 EFNA4 EFNA5 EFNB1 EFNB2 EGF EREG ESAM F11R FN1 GAS6 GDF15 GRN HBEGF HSPG2 ICAM1 IL1A IL1B IL7 INHBA INHBB ITGB2 JAG1 JAG2 KITLG LAMA1 LAMA2 LAMA3 LAMA4 LAMA5 LAMB1 LAMB3 LAMC1 LAMC2 LGALS9 LRRC4C MDK MIF MPZL1 NAMPT NECTIN1 NECTIN2 NEGR1 NRG1 NRG2 NRG3 NRG4 NTF3 OCLN POSTN PROS1 PRSS3 PTN PTPRC PTPRM SEMA3A SEMA3C SEMA3F SEMA4A SEMA4D SEMA5A SEMA6A SLURP1 SPP1 TGFA TGFB1 THBS1 THBS2 TIGIT TNC TNF TNFSF10 WNT10A WNT2B WNT4 WNT5A WNT5B WNT7B WNT9A
Column: ccr-24-3679_supplementary_data_s1_suppds1.xlsx-Supplementary_Fig_S4G-ligand

Genes (75): ACKR3 AXL CADM1 CALCRL CD36 CD44 CD47 CD55 CD74 CD96 CD99 CD99L2 CDH1 CDH11 CDH4 CEACAM5 CHRNA5 DAG1 DSC3 DSG1 DSG2 EDNRA EGFR EPHA1 EPHA2 EPHA4 EPHB2 EPHB3 EPHB4 ERBB3 ERBB4 ESAM F11R F2R F2RL1 FZD6 FZD7 ICAM1 IL1R2 INSR JAG1 KIT LRP1 MPZL1 MRC1 NECTIN1 NECTIN2 NECTIN4 NEGR1 NOTCH1 NOTCH2 NOTCH3 NRCAM NTNG1 NTRK2 NUCLEOLIN OCLN PARD3 PILRA PLXNA1 PLXNA2 PLXNB1 PLXNB2 PTPRC PTPRM PTPRZ1 SDC1 SDC2 SDC4 SORT1 TGFBR2 TIGIT TNFRSF10A TNFRSF1A TNFRSF1B
Column: ccr-24-3679_supplementary_data_s1_suppds1.xlsx-Supplementary_Fig_S4G-receptor

Genes (35): ADGRE5 AGRN APP CALCR CD46 CD96 CD99 CDH1 CHDH EGF ERBB2 ESAM F11R FN1 GRN IL1A IL2 ITGB2 KIT MIF MPZ NAMPT OCLN PROS1 PTN PTPRC PTPRM RNASE2 SEMA3B SEMA3F SPP1 THBS1 TIGIT TNF TNFSF10
Column: ccr-24-3679_supplementary_data_s1_suppds1.xlsx-Supplementary_Fig_S4G-pathway_name

Paper: PMC12314508 (part 3 of 3)
